Gene lists read by software from the paper's tables and supplementary files (Rummagene). Names were converted to human gene symbols, whatever the organism studied; row order is not kept.

Genes (43): A1CF, AARS1, AASDH, AASDHPPT, ABCA12, ABCA2, ABCB8, ABCC1, ABCD1, ABCD3, ABCD4, ABCE1, ABHD13, ABHD3, ABHD5, ABI3, ABITRAM, ABTB1, ACAN, ACBD5, ACSM5, ACTR6, ADAMDEC1, ADAMTS7, ADAMTSL1, ADAT3, ADGRG6, ADH1A, ADH1B, ADIPOR1, ADPGK, ADSS2, AFDN, AFF1, AFF4, AFMID, AFTPH, AGFG1, AGPS, AGRN, AIDA, AK4, AKAP9
Column: spectrum.00100-25-s0002.pdf-51-Gene

Genes (43): EDA, EEF1B2, EEPD1, EFCAB7, EFNA2, EFNB1, EFR3A, EID1, EID3, EIF3E, EIF4A2, EIF4G1, ELMOD2, ELMOD3, ELOVL2, EMC2, EML4, ENG, ENTPD5, ENY2, EPAS1, EPC1, EPHA1, EPHA5, EPOR, EPX, ERGIC2, ERICH1, ERO1A, ERO1B, ERVW-1, ESCO1, ESPN, ETAA1, ETFRF1, ETNK1, ETV7, EVI5L, EVL, EXD3, EXOC3L2, EXOC4, EXOC5
Column: spectrum.00100-25-s0002.pdf-51-Gene_1

Genes (42): MYO9B, MYOZ1, MYPOP, MZF1, NAA11, NAA30, NAA50, NAALADL2, NAB1, NABP1, NAT14, NBEAL1, NBEAL2, NBPF15, NCBP1, NCKIPSD, NCOR2, NDUFA5, NDUFAB1, NDUFAF2, NDUFB1, NECTIN3, NEDD4, NEK3, NEK7, NELFA, NENF, NFAM1, NFIC, NFKBIB, NFYB, NHLRC2, NHLRC3, NHSL2, NKAP, NKTR, NLN, NMD3, NOD1, NOL12, NOP53, NUCLEOLIN
Column: spectrum.00100-25-s0002.pdf-51-Gene_2

Genes (40): ALG10B, ALG12, ALG6, AMDHD2, AMIGO3, ANAPC2, ANGPTL8, ANKDD1A, ANKRD11, ANKRD13D, ANKRD36C, ANKRD46, ANKRD49, ANKS3, ANO6, ANO8, ANP32A, ANP32E, ANXA5, AOC3, AP1AR, AP1B1, AP2A2, AP3M1, AP5M1, APBA3, APBB1IP, APH1A, APLNR, APOBEC2, APOBR, AQP9, ARFGAP1, ARHGAP1, ARHGAP12, ARHGAP17, ARHGAP29, ARHGAP33, ARHGAP4, ARHGAP9
Column: spectrum.00100-25-s0002.pdf-52-ALG10

Genes (42): EXTL2, F11, F5, FAAP20, FAM114A1, FAM133A, FAM13A, FAM168A, FAM184B, FAM193B, FAM199X, FAM3C, FAM8A1, FARP1, FASTK, FASTKD2, FASTKD3, FAXDC2, FBF1, FBRS, FBRSL1, FBXL15, FBXL17, FBXL18, FBXL20, FBXL4, FBXL5, FBXL8, FBXO17, FBXO3, FERMT2, FEZ2, FGD2, FGF2, FGF21, FGFR1OP2, FHIP2A, FKTN, SACK1H, TIMCC, TSLIG3B, ZBED11
Column: spectrum.00100-25-s0002.pdf-52-EXOSC6

Genes (44): CIMAP1B, NOXA1, NPC1, NPM1, NPR1, NPTXR, NQO2, NR2C1, NR2C2AP, NR5A2, NRP2, NSA2, NSUN5, NTSR1, NUBP2, NUCB1, NUCKS1, NUDT12, NUDT14, NUDT21, NUFIP2, NUP133, NUP155, NUP43, NUP54, NUP88, NUS1, NXT1, NYAP2, OCIAD1, ODF2, ODR4, OMA1, OR2M3, OR52H1, OR5AN1, ORAI2, ORC4, OSGIN1, OSGIN2, OTOG, OTUD1, PABPC1, PABPN1
Column: spectrum.00100-25-s0002.pdf-52-NOTCH1

Genes (43): SMG6, SMG9, SMIM13, SMIM15, SMIM26, SMTN, SNAPC2, SNED1, SNRPG, SNX10, SNX14, SNX21, SNX4, SNX8, SOCS1, SOS2, SOWAHC, SOX18, SP140, SP2, SPATA2L, SPI1, SPIN1, SPIRE2, SPPL2A, SPRY4, SREBF1, SREK1IP1, SRP9, SRRM1, SRSF1, SRSF10, SRXN1, SSR1, SSX2IP, STAB1, STAG2, STAU2, STK11IP, STK3, STK38L, STPG2, STRADA
Column: spectrum.00100-25-s0002.pdf-52-SMC4

Genes (46): ARHGEF1, ARHGEF18, ARID1B, ARID4B, ARIH1, ARL10, ARL2, ARL5B, ARL6IP1, ARL8B, ARMC1, ARMC10, ARMC8, ARPC5, ARPP19, ASAH2B, ASF1A, ASMTL, ATAD1, ATAD2B, ATE1, ATF2, ATG12, ATIC, ATL2, ATN1, ATP11B, ATP13A2, ATP2A3, ATP2C1, ATP6V0C, ATP6V1C1, ATP6V1C2, ATP8B2, ATRX, ATXN2L, AZIN1, B3GALT6, B4GALT2, BAG1, BAG6, BAHCC1, BAZ1A, BAZ2B, BBS10, DCPH1
Column: spectrum.00100-25-s0002.pdf-53-ARHGEF1

Genes (49): FNDC3A, FOXK1, FOXP2, FOXP4, FPGT, FRA10AC1, FRAT1, FRG1, FRK, FRMD4A, FRMD5, FRMPD2, FRRS1, FRS2, FSCN1, FTH1, FUCA1, FUT9, FYTTD1, GAA, GABBR2, GABPA, GABRA2, GABRQ, GAK, GALR3, GAS2L1, GATAD2A, GATD1, GDAP2, GDF6, GEN1, GET1, GET3, GIN1, GIT2, GLMN, GLRX5, GMFB, GNAI1, GNAI3, GNAQ, GNE, GNG12, GNG7, GNMT, GNPDA1, GOLGA2, POFUT3
Column: spectrum.00100-25-s0002.pdf-53-FLT4

Genes (40): PACS2, PAK4, PANK3, PANK4, PAPOLA, PARD6B, PARP10, PAXBP1, PCDH12, PCDHA12, PCDHA4, PCDHGA4, PCDHGB5, PCGF1, PCNP, PCNX2, PCTP, PDCD6IP, PDCD7, PDE4A, PDF, PDHA1, PDK2, PDLIM2, PERP, PEX3, PGAM5, PGAP6, PGM3, PHF20L1, PHF3, PHIP, PHKG2, PHRF1, PI4K2B, PIAS4, PICALM, PIGA, PIGK, PIGN
Column: spectrum.00100-25-s0002.pdf-53-PACS1

Genes (46): FYRD1, STT3B, STX17, STX1B, STX7, STXBP2, STYX, SUB1, SUCO, SUGT1, SUPT5H, SUZ12, SWSAP1, SYCE2, SYMPK, SYNCRIP, SYPL1, SYVN1, TAB2, TAB3, TAF1C, TAF2, TAFAZZIN, TANK, TAOK2, TAPT1, TARDBP, TAS2R20, TAS2R43, TAS2R50, TBC1D10A, TBC1D15, TBC1D23, TBCA, TBCK, TBKBP1, TBL1XR1, TBL2, TBL3, TBX18, TBXA2R, TCEA1, TCF12, TCF3, TCN1, TCOF1
Column: spectrum.00100-25-s0002.pdf-53-STRN3

Genes (40): BCAT2, BCKDHA, BCLAF1, BCR, BEX2, BICRA, BIRC2, BLID, BMP6, BMP8A, BNIP2, BNIP3L, BOD1L1, BORCS7, BRAT1, BRD3, BRD4, BRF1, BRMS1L, BRWD1, BSCL2, BTBD1, BTBD9, BTD, BTF3L4, BZW1, C12orf56, C12orf76, C15orf40, C16orf86, C19orf25, C1GALT1, C1GALT1C1, C1RL, C1S, C1orf159, C2orf69, MTNAP1, PRMT2IP, RLIG1
Column: spectrum.00100-25-s0002.pdf-54-BCAM

Genes (46): GOLPH3L, GOLT1B, GON4L, GOPC, GPATCH2, GPBP1, GPHRB, GPR173, GRAMD1C, GRIA4, GRK2, GSDMD, GTF2A1, GTF2F1, GTF3C3, GTF3C5, GTPBP2, GTPBP3, GTPBP6, GUF1, H2BC10, H2BC3, H2BC7, H4C2, H4C6, HACD3, HACE1, HAT1, HDAC10, HDAC7, HDGFL2, HESX1, HIC1, HK3, HMG20A, HMGB1, HMGCLL1, HMGN2, HMGN4, HNRNPA0, HNRNPA2B1, HNRNPC, HNRNPH1, HNRNPH3, HNRNPM, HOOK1
Column: spectrum.00100-25-s0002.pdf-54-GOLGA3

Genes (44): PIK3CA, PILRA, PILRB, PIP5K1C, PITPNM2, PIWIL1, PKD1, PLA2G1B, PLAC8L1, PLCB2, PLCB3, PLCE1, PLD3, PLEKHF2, PLEKHG5, PLG, PLIN5, PLOD2, PLPBP, PLXND1, PML, PNISR, PNPLA8, PNRC2, POC1B, POGLUT3, POLD1, POLE3, POLI, POLM, POLR3GL, POMK, POP4, POT1, POU2F1, POU2F2, PPCS, PPDPF, PPFIA1, PPIL2, PPM1B, PPM1M, PPP1CB, PPP1CC
Column: spectrum.00100-25-s0002.pdf-54-PIGN

Genes (46): TECPR1, TECR, TEKTIP1, TENT2, TENT4B, TEX261, TFAM, TFAP4, TFE3, TGFB1, THAP12, THAP7, THOC2, THRAP3, TIGD5, TIMM44, TINAGL1, TIPRL, TJAP1, TLCD2, TLE3, TM2D3, TM4SF18, TM6SF1, TM9SF3, TMC6, TMC8, TMCO1, TMED10, TMED2, TMED5, TMEM106B, TMEM131, TMEM131L, TMEM132A, TMEM132E, TMEM135, TMEM143, TMEM161B, TMEM167A, TMEM168, TMEM170B, TMEM181, TMEM186, TMEM192, TMEM203
Column: spectrum.00100-25-s0002.pdf-54-TCTN3

Genes (44): C4orf50, C5orf15, C6orf120, C6orf52, C9orf72, C9orf78, CABIN1, CACTIN, CAMK2D, CAMTA2, CAND1, CANT1, CAPN10, CAPN15, CAPN7, CAPRIN1, CAPZA1, CARD10, CARM1, CARNMT1, CASD1, CATSPERB, CBLL1, CBR4, CBX3, CBX4, CC2D1A, CCAR2, CCDC122, CCDC137, CCDC142, CCDC18, CCDC194, CCDC198, CCDC28B, CCDC47, CCDC82, CCDC85B, CCDC88A, CCDC88B, CCDC9, CCDC90B, CFAP184, NICOL1
Column: spectrum.00100-25-s0002.pdf-55-C3orf62

Genes (47): HOXB5, HPRT1, HPS6, HRG, HS2ST1, HSD17B12, HSD17B3, HSD3B7, HSPD1, HSPG2, IBTK, ICAM2, ICE2, IER5L, IFITM10, IFT74, IGSF8, IHH, IKZF5, IL17D, IL18BP, IL4R, ILRUN, IMMP2L, IMPA2, ING3, INHBC, INHBE, INO80E, INPP4A, INPP5E, INSIG2, INSR, INTS6, INTS7, INTS8, IPMK, IPO5, IPO7, IPO8, IQCM, IQGAP2, IQSEC2, IRAK4, IRF2BPL, IRF3, IRF7
Column: spectrum.00100-25-s0002.pdf-55-HOXA5

Genes (45): PPP1R11, PPP1R12C, PPP1R27, PPP1R37, PPP3CA, PPP4R2, PPP4R3B, PPP6C, PPP6R1, PPRC1, PRAG1, PRELID2, PRELID3B, PRKACB, PRKAR1A, PRKD3, PRNP, PROSER1, PRP4K, PRPF38B, PRPF8, PRR12, PRRC1, PRRG4, PRRT2, PRX, PSMA1, PSMC6, PSTPIP2, PTAR1, PTBP3, PTCH2, PTEN, PTGER2, PTGES3, PTPN23, PTPRK, PTPRS, PUM2, PUS1, PUS10, PWWP2A, PWWP2B, PWWP3A, QSER1
Column: spectrum.00100-25-s0002.pdf-55-PPP1CC

Genes (48): TIPE1, TMEM245, TMEM254, TMEM255B, TMEM263, TMEM33, TMEM44, TMEM67, TMX3, TNFSF10, TNKS, TNKS2, TNPO1, TNRC18, TNRC6A, TNRC6B, TNRC6C, TOE1, TOM1L2, TOMM20, TOMM40, TOMM7, TOMM70, TONSL, TP53, TP53INP1, TPGS1, TPRN, TRAF2, TRAF6, TRAM1, TRAPPC11, TRAPPC14, TRAPPC6B, TRAPPC8, TRIM13, TRIM3, TRIM33, TRIM38, TRIM59, TRIM74, TRIOBP, TRMT1, TRMT10B, TRMT13, TRMT1L, TRPM4, TRPV1
Column: spectrum.00100-25-s0002.pdf-55-TMEM230

Genes (45): CCM2L, CCNB1IP1, CCNC, CCNG1, CCNT2, CCPG1, CCR10, CCSER2, CD164, CD22, CD2AP, CD320, CD46, CD47, CD7, CDC27, CDC42SE2, CDK11B, CDK12, CDK14, CDKN1B, CENPB, CEP170B, CEP290, CEP70, CEPT1, CETN3, CFAP410, CFAP418, CFAP97, CFL2, CFP, CGGBP1, CHAF1A, CHCHD1, CHCHD2, CHD2, CHERP, CHM, CHMP1A, CHMP2B, CHN2, CHTF18, CHUK, CIC
Column: spectrum.00100-25-s0002.pdf-56-CCM2L

Genes (48): ISCA1, ITGA1, ITPKA, ITPRID2, ITPRIPL2, ITSN1, JKAMP, JMJD8, KANK3, KAT2B, KATNBL1, KAZALD1, KCNH5, KCNJ10, KCNJ13, KCNK6, KDM4C, KDR, KHSRP, KIAA0513, KLHDC8B, KLHL18, KLHL2, KLHL26, KLHL28, KMT2B, KMT5C, KNTC1, KRABD3, KRTAP5-10, KTN1, KYAT1, LACTB2, LAMTOR2, LAMTOR3, LANCL1, LARP7, LATS1, LBR, LDB2, LDHB, LENG1, LETM1, LGSN, LIG3, LILRB1, LILRB2, LIMK1
Column: spectrum.00100-25-s0002.pdf-56-IRF7

Genes (43): RAB11B, RAB11FIP3, RAB13, RAB18, RAB21, RAB22A, RAB28, RAB2A, RAB33B, RAB6C, RABEP1, RABL6, RAD17, RAD21, RAD23A, RAI1, RAMP1, RANBP6, RANGAP1, RAP2C, RASA2, RASAL3, RASL11B, RASSF5, RASSF7, RAVER1, RBBP6, RBBP9, RBM10, RBM41, RBMX2, RBMXL1, RBPJ, RBX1, RC3H2, RCBTB2, RCC1L, RCHY1, REEP3, REEP5, RELA, RELCH, RENBP
Column: spectrum.00100-25-s0002.pdf-56-RAB10

Genes (46): TSFM, TSNARE1, TSPAN31, TSPAN6, TSPAN7, TSPO2, TSPOAP1, TSR3, TSSK6, TTC14, TTC21B, TTC32, TTC33, TTF1, TUBB4B, TUBE1, TUG1, TUT1, TUT4, TVP23A, TWF1, TXNDC5, TXNL1, UAP1L1, UBA3, UBA6, UBD, UBE2D3, UBE2J2, UBE2N, UBE2V1, UBE4A, UBL3, UBQLN1, UBR3, UBXN11, UBXN8, UHMK1, UHRF2, UNC13D, UNC93B1, UPF2, UPF3B, UPP1, UQCRQ, URB1
Column: spectrum.00100-25-s0002.pdf-56-TSC22D2

Genes (44): CITED4, CKAP4, CLASRP, CLCN4, CLCN7, CLDN1, CLDN12, CLDN20, CLDN34, CLDN5, CLDND2, CLEC16A, CLEC3B, CMIP, CMPK1, CMTM6, CNEP1R1, CNIH1, CNNM2, CNOT3, CNOT6L, CNPY2, CNTNAP3C, CNTNAP4, COA8, COBLL1, COG5, COG6, COL18A1, COL22A1, COL27A1, COL6A5, COL9A1, COMMD10, COMMD7, COMTD1, COPB1, COPB2, COPS2, CORO1B, COX11, COX14, CPB2, CPEB2
Column: spectrum.00100-25-s0002.pdf-57-CIC

Genes (49): LIN54, LIN7A, LIN7C, LLGL2, LMAN1, LMBR1, LMBRD1, LMBRD2, LNPK, LONP1, LONRF1, LRCH4, LRFN3, LRGUK, LRP11, LRRC40, LRRC42, LRRC58, LRRC61, LRRC69, LRRTM3, LRWD1, LSM8, LTC4S, LTK, LTN1, LUC7L3, LYPLA1, LYPLAL1, LYRM7, LYST, LZTFL1, MAF, MAK, MAL, MAL2, MAN1C1, MAN2A1, MAN2B1, MAP1S, MAP2, MAP3K10, MAP3K2, MAP3K7, MAP4K2, MAP4K3, MAP4K5, MAP7D1, MAPK1IP1L
Column: spectrum.00100-25-s0002.pdf-57-LIMS2

Genes (39): RERE, REV1, REV3L, REX1BD, REXO1, RFLNB, RHBDD1, RHOBTB2, RHOT1, RIC1, RICTOR, RIF1, RILPL1, RIMOC1, RIN3, RINT1, RIPOR1, RMDN2, RMDN3, RNF11, RNF126, RNF128, RNF13, RNF138, RNF139, RNF141, RNF149, RNF166, RNF181, RNF185, RNF187, RNF208, RNF217, RNF44, RNH1, RNPEPL1, RNPS1, RO60, ROS1
Column: spectrum.00100-25-s0002.pdf-57-REPS2

Genes (41): USP1, USP12, USP14, USP15, USP33, USP42, VAV1, VAV3, VCP, VEZF1, VEZT, VIM, VMP1, VPS16, VPS36, VPS37A, VPS37C, VPS45, VPS50, VPS53, VPS54, VPS9D1, VRK2, VTA1, VWA1, WAC, WASL, WBP4, WDR24, WDR26, WDR44, WDR49, WDR83, WDR89, WIPI1, WIZ, WNK1, WNT9B, WSCD1, WWP1, XIRP2
Column: spectrum.00100-25-s0002.pdf-57-USF2

Genes (39): CPLX1, CPN2, CPNE3, CPSF2, CPSF6, CPT1B, CPTP, CRAT, CRBN, CREB1, CREBL2, CREBRF, CREM, CRHBP, CRLS1, CROCC, CRTC1, CSDE1, CSE1L, CSF3R, CSKMT, CSNK1G2, CSNK1G3, CSPP1, CTDSPL2, CTSO, CTTN, CTTNBP2NL, CTU1, CUL4B, CUX1, CXADR, CYBA, CYBC1, CYP11A1, CYP20A1, DACH1, DAZAP1, DAZAP2
Column: spectrum.00100-25-s0002.pdf-58-CPEB2

Genes (46): MAPK7, MAPK8, MARCHF6, MARCHF7, MARCKSL1, MARK2, MAST4, MATR3, MAZ, MBD6, MBLAC2, MBNL1, MBNL3, MCFD2, MCOLN1, MDFIC, MED14, MED16, MED21, MED24, MED25, MED26, MED31, MED4, MEGF6, MEGF8, MEIOB, MET, METRNL, METTL14, METTL15, METTL8, METTL9, MEX3D, MFAP3, MFSD8, MGAT1, MGAT4A, MGAT4B, MGRN1, MIB1, MICAL1, MICAL3, MICALL1, MICOS10, SLC33A2
Column: spectrum.00100-25-s0002.pdf-58-MAPK6

Genes (44): RPL23A, RPL24, RPL26, RPL31, RPL34, RPL35A, RPL37A, RPL41, RPL5, RPL7, RPLP0, RPRD1A, RPS18, RPS27A, RPS29, RPS6KA3, RPS6KB1, RPS6KC1, RPS8, RPSA, RPUSD4, RRM2B, RSF1, RTN4, RUFY3, RUNDC3B, RUVBL2, RWDD1, RWDD3, RYBP, RYK, S100A6, S100PBP, SAA4, SACM1L, SAFB2, SAMD10, SAP25, SART1, SATB2, SBDS, SBNO1, SBNO2, SCAF1
Column: spectrum.00100-25-s0002.pdf-58-RPAP3

Genes (44): XPO1, XPOT, XRCC2, XRCC6, XYLT2, YAP1, YARS1, YBEY, YDJC, YIPF2, YJU2B, YPEL5, YTHDF3, YWHAZ, ZBED5, ZBTB11, ZBTB17, ZBTB25, ZBTB33, ZBTB45, ZBTB49, ZBTB7A, ZC3H12A, ZC3H13, ZCCHC10, ZCRB1, ZCWPW1, ZDHHC17, ZDHHC7, ZEB2, ZFAND1, ZFAT, ZFHX3, ZFHX4, ZFP41, ZFP69B, ZFPM1, ZGLP1, ZHX1, ZMAT2, ZMPSTE24, ZMYM2, ZMYM4, ZMYND11
Column: spectrum.00100-25-s0002.pdf-58-XNDC1N-ZN

Genes (47): DCAF10, DCAF13, DCAF15, DCAF6, DCP1A, DCP2, DCTN4, DCUN1D1, DCUN1D3, DCUN1D4, DDA1, DDAH1, DDIAS, DDX49, DDX54, DEK, DENND1A, DENND1B, DENND4A, DERL1, DGKZ, DHFR, DHX15, DHX57, DIAPH2, DIS3, DLG1, DLG4, DLL1, DMTN, DNAJC10, DNAJC19, DNAJC21, DNM2, DNMT3A, DOCK5, DOHH, DOK3, DOT1L, DPP9, DPY19L1, DPY19L2, DPY19L3, DPY19L4, DPYD, DTWD1, DYNC2I1
Column: spectrum.00100-25-s0002.pdf-59-DBI

Genes (44): MICU3, MID2, MIDN, MIER3, MIF, MINDY3, MINPP1, MIOS, MITD1, MKLN1, MKRN2OS, MKX, MLLT1, MMADHC, MMGT1, MMP24, MMRN1, MOB1B, MORF4L1, MORF4L2, MOSMO, MPST, MPZL2, MR1, MRFAP1, MRI1, MRM1, MRNIP, MROH2B, MROH6, MRPL21, MRPL27, MRPL32, MRPL4, MRPS5, MRTFA, MTA1, MTAP, MTERF3, MTF2, MTMR6, MTRFR, MTRR, MTTP
Column: spectrum.00100-25-s0002.pdf-59-MICU2

Genes (45): SCAF1, SCAMP1, SCARF1, SCARF2, SCNN1D, SCOC, SCT, SCYL2, SDF2L1, SDR42E2, SEC22A, SEC62, SELENOF, SELENON, SELL, SEMA4B, SEMA6A, SEMA6B, SENP6, SENP7, SEPSECS, SEPTIN10, SEPTIN9, SERBP1, SERINC1, SERPINA6, SERPINB6, SETD5, SFMBT1, SFT2D3, SGPP1, SGSH, SGSM3, SH3GL1, SH3GL3, SH3GLB1, SH3GLB2, SH3TC1, SHANK3, SHISA9, SHKBP1, SHLD1, SHLD2, SHROOM1, SIGLEC11
Column: spectrum.00100-25-s0002.pdf-59-SCAF1

Genes (49): ZNF12, ZNF121, ZNF132, ZNF140, ZNF141, ZNF146, ZNF155, ZNF181, ZNF184, ZNF189, ZNF205, ZNF219, ZNF221, ZNF233, ZNF24, ZNF268, ZNF280D, ZNF316, ZNF383, ZNF420, ZNF428, ZNF441, ZNF443, ZNF444, ZNF480, ZNF500, ZNF503, ZNF540, ZNF566, ZNF571, ZNF598, ZNF626, ZNF639, ZNF646, ZNF653, ZNF654, ZNF680, ZNF710, ZNF721, ZNF749, ZNF782, ZNF785, ZNF837, ZNF845, ZNF865, ZNF91, ZNF92, ZNRF2, ZRSR2
Column: spectrum.00100-25-s0002.pdf-59-ZNF101

Genes (10): DYNLT3, DYRK1B, DZIP3, E2F4, EAPP, EBAG9, EBF2, EBI3, ECPAS, ECRG4
Column: spectrum.00100-25-s0002.pdf-60-DYNLT3

Genes (10): MVB12B, MYBBP1A, MYCN, MYH13, MYH14, MYH7, MYL1, MYL2, MYNN, MYO1F
Column: spectrum.00100-25-s0002.pdf-60-MVB12A

Genes (10): SIMC1, SIPA1, SIPA1L1, SLC10A7, SLC11A2, SLC13A1, SLC16A10, SLC19A2, SLC22A11, SLC22A24
Column: spectrum.00100-25-s0002.pdf-60-SIGLEC12

Genes (44): AADAC, AASDHPPT, ABCB10, ABCE1, ABHD13, ABL1, ACAN, ACAT1, ACO2, ACP5, ACTA2, ACTR6, ACVR2A, ADAM32, ADAMTS5, ADCY2, ADGRB2, ADGRE1, ADPRHL1, AEBP2, AFF4, AFG1L, AFG3L2, AFTPH, AGBL1, AGTR1, AHCYL2, AHNAK, AJUBA, AKAP11, ALDH16A1, ALDH18A1, ALG5, ALG6, ALKAL2, ANAPC13, ANKHD1, ANKRD40, ANKRD46, ANKRD62, ANO4, ANP32E, ANTKMT, ANTXRL
Column: spectrum.00100-25-s0002.pdf-61-Gene

Genes (46): ARB2A, DYNC2I2, DYNLL1, DYNLT3, DYRK1A, DZANK1, EARS2, ECEL1, ECHDC1, ECHS1, EDRF1, EEA1, EFCAB14, EFNB1, EFR3B, EIF2S2, EIF3J, EIF3M, ELFN2, ELMOD2, EML4, EMP3, EOMES, EPHA5, ERI3, ERO1A, ESCO1, ETAA1, ETFRF1, ETNK1, EVC, EWSR1, EXOC5, EXOC8, EXTL2, FAAP20, FAIM2, FAM107A, FAM120C, FAM149B1, FAM168A, FAM174A, FAM174C, FAM186A, FAM193A, FAM199X
Column: spectrum.00100-25-s0002.pdf-61-Gene_1

Genes (48): COXFA4, COXFA4L2, MTERF2, MTMR11, MUC17, MUC19, MUC2, MUC5AC, MUTYH, MYBBP1A, MYH13, MYH15, MYH6, MYNN, MYO18B, MYO3A, MYO9B, MYOM3, MZF1, MZT2A, NAA15, NAA30, NAA50, NAB1, NCAPG, NCKAP1, NDFIP2, NDUFA12, NDUFA5, NDUFA6, NDUFA8, NDUFAF4, NDUFB5, NDUFB6, NDUFC2, NDUFS4, NECTIN3, NEXMIF, NFAT5, NFYB, NIPA2, NKIRAS2, NKTR, NLE1, NLRP3, NME3, NOC2L, NOC3L
Column: spectrum.00100-25-s0002.pdf-61-Gene_2

Genes (47): SH3PXD2B, SH3YL1, SHANK1, SHANK2, SHARPIN, SHISA5, SHLD2, SHOC1, SHOC2, SIAH1, SIGLEC14, SIPA1L1, SIPA1L2, SKP1, SLAIN2, SLAMF1, SLC22A15, SLC24A1, SLC24A2, SLC24A4, SLC25A21, SLC25A22, SLC25A26, SLC25A32, SLC25A38, SLC25A4, SLC25A40, SLC25A46, SLC25A5, SLC26A4, SLC2A14, SLC30A1, SLC30A5, SLC35A1, SLC35A3, SLC35F4, SLC38A10, SLC38A6, SLC38A7, SLC39A1, SLC39A8, SLC49A4, SLC4A2, SLC5A2, SLC5A3, SLC5A7, SLC66A2
Column: spectrum.00100-25-s0002.pdf-61-Gene_3

Genes (45): AP3B2, AP3M1, AP3S1, AP5B1, APBB2, APOBEC3F, APPBP2, APPL1, ARFGEF1, ARHGEF11, ARHGEF7, ARID1B, ARIH1, ARL15, ARL5A, ARL5B, ARL6, ARL8B, ARMC1, ARPP19, ART4, ASCC2, ASF1A, ATF3, ATG12, ATG16L1, ATG2A, ATG4C, ATL2, ATP1A1, ATP5F1B, ATP5MC3, ATP5MG, ATP5MK, ATP5PB, ATP5PO, ATP6V0E1, ATP6V1G1, ATP9B, ATXN2, ATXN7L1, AURKAIP1, B3GALT1, B3GAT3, B4GALNT4
Column: spectrum.00100-25-s0002.pdf-62-AP1AR

Genes (50): FAM234A, FAM241B, FAM43A, FAM53B, FAM8A1, FAR1, FARP1, FASTKD3, FBRS, FBXL17, FBXL18, FBXL3, FBXO11, FBXO28, FCGR2B, FCHO2, FCN2, FEM1B, FER1L5, FGF21, FHAD1, FLYWCH2, FMN2, FMR1, FNBP1L, FOS, FOXK1, FOXN2, FOXP4, FPGT, FRMD5, FRMD8, FUT9, FXYD5, FZD7, G2E3, G3BP2, GABARAP, GABPB1, GABRA4, GABRB3, GABRQ, GALNS, GALNT13, GALNT15, GALR1, GAN, GANC, SACK1B, TSLIG3B
Column: spectrum.00100-25-s0002.pdf-62-FAM200B

Genes (50): CIMAP1D, NOS1, NOX1, NOXRED1, NPHP3, NPIPB12, NPM3, NR2C1, NR5A1, NSMCE1, NSMCE4A, NSRP1, NSUN3, NT5C1A, NT5C3A, NTM, NTN4, NUCKS1, NUDT21, NUMA1, NUP54, NUS1, NUTF2, OAZ2, ODC1, OMA1, OPRM1, OR2M3, OR52H1, OR6A2, ORC4, OSBPL8, OSTF1, OSTM1, OTOG, OVGP1, OVOL1, OXLD1, OXNAD1, PABIR2, PAIP1, PALS2, PAN3, PANX1, PAPOLA, PARG, PARP10, PAWR, PCDH10, PCDH15
Column: spectrum.00100-25-s0002.pdf-62-NOC4L

Genes (51): SLC9A5, SLCO1B1, SLCO1B3, SLK, SMAD4, SMARCA4, SMARCA5, SMARCAD1, SMDT1, SMIM13, SMIM15, SMNDC1, SMPD4, SNAPC2, SNAPC3, SNRNP48, SNX14, SNX27, SNX3, SNX31, SP1, SP140L, SPACA7, SPAG9, SPAST, SPATA7, SPCS1, SPCS3, SPEN, SPNS1, SPP2, SPTAN1, SRCAP, SREK1, SRP9, SRRD, SRRM2, SRRM4, SRSF1, SRSF10, SRSF2, SSH1, SSTR5, ST6GALNAC2, STARD3NL, STK24, STK3, STK31, STK33, STK4, STPG4
Column: spectrum.00100-25-s0002.pdf-62-SLC7A6OS

Genes (47): ARLN, BAZ2A, BBLN, BBOF1, BCAM, BCLAF1, BCR, BEND5, BEST1, BIRC2, BMP3, BMPR1A, BMPR2, BNIP2, BNIP3, BOD1L1, BORCS7, BRF1, BROX, BTF3, BTF3L4, BZW1, C14orf39, C16orf86, C16orf96, C19orf18, C19orf25, C19orf53, C1GALT1, C1orf159, C21orf58, C2CD5, C3orf62, C5orf24, C5orf46, C6orf120, C6orf62, C8G, CAAP1, CABIN1, CLMB, DORIP1, MTNAP1, RLIG1, SAMTOR, TOP6BL, TSLIG2
Column: spectrum.00100-25-s0002.pdf-63-BAP1

Genes (50): ACKR5, GARNL3, GATAD2B, GATD1, GATM, GBA3, GBE1, GBF1, GCFC2, GDA, GEN1, GIN1, GIPC2, GIT2, GKAP1, GLDN, GLMN, GM2A, GMFB, GNA11, GNAI2, GNAQ, GNAZ, GOLGA1, GOLGB1, GOLT1B, GON4L, GON7, GOPC, GORASP2, GPATCH4, GPATCH8, GPD2, GPR137, GPR176, GRAMD1A, GRIA1, GRID2, GRIN2B, GRIP1, GRIPAP1, GRK4, GRM1, GRPEL1, GSK3A, GSTA1, GSTCD, GSTO1, GTF2A1, GTF2IRD1
Column: spectrum.00100-25-s0002.pdf-63-GAR1

Genes (51): PCIF1, PCMT1, PCNP, PCNT, PCNX3, PCSK4, PCSK6, PDE6A, PDE6B, PDIA6, PDPR, PET117, PFDN4, PGGT1B, PGM2, PHF21A, PHF21B, PHIP, PI4K2B, PIAS1, PICALM, PIGK, PIGO, PIGW, PIK3C2A, PINX1, PJA2, PLA2G10, PLCL2, PLEKHF2, PLEKHG7, PLEKHH2, PLEKHM2, PLIN2, PLOD1, PLOD3, PLPP3, PLPP7, PLSCR2, PLXNB2, PNKP, PNPLA2, PNRC1, PNRC2, PODNL1, POGZ, POLD4, POLQ, POLR1F, POLR2A, POMP
Column: spectrum.00100-25-s0002.pdf-63-PCGF5

Genes (45): STRN4, STXBP5L, STYX, SUB1, SUGP1, SUMO3, SUPT20H, SUPT6H, SURF6, SUV39H1, SUV39H2, SWT1, SYMPK, SYNCRIP, SYNDIG1L, SYNGR1, SYNPO, SYT16, SYT6, TACC2, TAGLN, TAPT1, TBC1D12, TBL1XR1, TCEA1, TCEAL8, TEDC1, TENT2, TERT, TEX101, TFAM, TFAP2E, TFF3, TG, TGFBI, TGIF1, THAP2, THAP5, THAP9, TIAL1, TIPRL, TKT, TLK2, TLN1, TM7SF3
Column: spectrum.00100-25-s0002.pdf-63-STRN3

Genes (48): CACNA1B, CACNA1E, CACNA1H, CALCR, CAMTA2, CAPN1, CAPN14, CAPN7, CAPZA3, CARF, CARM1, CARNMT1, CASD1, CATSPERG, CBFB, CBLC, CBLL1, CBR4, CCDC124, CCDC158, CCDC171, CCDC22, CCDC50, CCDC82, CCDC9, CCDC90B, CCDC91, CCDC97, CCL5, CCM2, CCN1, CCN6, CCNB1, CCNC, CCND2, CCNJL, CCNT2, CCPG1, CCSER1, CCT5, CD164, CD2AP, CD40, CD47, CD58, CD59, CDC26, CDC5L
Column: spectrum.00100-25-s0002.pdf-64-CACNA1B

Genes (51): GUF1, H1-5, H2AZ1, H4C2, HBD, HCFC1R1, HCFC2, HDAC10, HDLBP, HECTD4, HECW1, HEPHL1, HERC2, HIGD1A, HMG20B, HMGB1, HNRNPA2B1, HNRNPA3, HOMER1, HOOK1, HOXA3, HPCAL1, HPGD, HPN, HPS4, HS1BP3, HS2ST1, HS6ST2, HSD17B14, HSPA14, HSPE1, HSPG2, HUNK, HUWE1, HYI, ICA1L, ICOSLG, IDH3G, IER3IP1, IFT140, IFT74, IGDCC4, IGFN1, IGSF21, IKZF5, IL1RAPL1, ILK, IMPA1, IMPACT, INF2, ING5
Column: spectrum.00100-25-s0002.pdf-64-GTPBP10

Genes (48): PPDPF, PPFIA4, PPID, PPIL6, PPL, PPM1B, PPP1CB, PPP1R11, PPP1R12A, PPP1R12C, PPP1R2, PPP1R35, PPP1R37, PPP2R5A, PPP2R5E, PPP3CB, PPP4R2, PPP4R3B, PPP6R1, PPP6R2, PRCP, PRDM2, PRDM6, PRELID1, PRELID3B, PRKCI, PRKCSH, PRKD2, PRKG2, PRND, PRPF3, PRPF39, PRR12, PRR14, PRR7, PRRC2A, PRRC2B, PRRC2C, PRRG1, PRSS35, PRTG, PRX, PSMA7, PSMD12, PTAR1, PTBP2, PTBP3, PTDSS1
Column: spectrum.00100-25-s0002.pdf-64-PPA2

Genes (45): CDC50A, TM9SF3, TMA16, TMA7, TMBIM4, TMCC3, TMED5, TMED7, TMEM134, TMEM135, TMEM14B, TMEM161B, TMEM167A, TMEM168, TMEM230, TMEM263, TMEM33, TMEM40, TMEM47, TMEM59, TMEM64, TMEM65, TMEM70, TMEM80, TMEM82, TMEM9B, TMX3, TNFRSF10A, TNFRSF14, TNFRSF18, TNPO1, TNRC6A, TOGARAM1, TOGARAM2, TOM1, TOMM22, TOMM5, TOR1A, TP53, TPD52, TPR, TRAF2, TRAF7, TRAM1, TRAPPC12
Column: spectrum.00100-25-s0002.pdf-64-TM9SF3

Genes (47): CDH7, CDKL4, CDKN1B, CELF4, CEMIP, CEMIP2, CENPT, CEP128, CEP290, CEP70, CEPT1, CES1, CFAP52, CFAP92, CFL2, CGGBP1, CHD7, CHD8, CHERP, CHMP2A, CHMP2B, CHMP5, CHPF, CHRNB4, CHST12, CHST6, CHURC1, CILP2, CKS1B, CLASP1, CLASP2, CLASRP, CLCN3, CLCN7, CLEC4D, CLEC4G, CLHC1, CLIC5, CLINT1, CLP1, CLTA, CMC1, CMPK1, CMTM6, CNBP, CNN1, CNOT2
Column: spectrum.00100-25-s0002.pdf-65-CDH7

Genes (48): INTS1, IP6K1, IPMK, IPO4, IPPK, IQCE, IQSEC3, IRAK1, IRAK2, IRGQ, ISCA1, ISCU, ISG20, ITGA11, ITGA2B, ITM2B, ITPRID1, JKAMP, JRK, JUND, KANTR, KATNBL1, KBTBD3, KBTBD7, KCNC3, KCNJ14, KCNS1, KCNT1, KCNU1, KCTD16, KDM3B, KIAA1217, KIAA1586, KIF15, KLHL11, KLHL21, KLHL8, KLK11, KMT2A, KMT2C, KMT2D, KPNA5, KRAS, KRR1, KYAT3, L1TD1, LAMB4, LAMTOR5
Column: spectrum.00100-25-s0002.pdf-65-INPP5B

Genes (48): PTEN, PTGER1, PTGES3, PTOV1, PTPRR, PTTG1IP2, PUS7L, PXDC1, PXDNL, PXMP2, PYROXD2, PYY, R3HDM2, RAB10, RAB11FIP2, RAB11FIP3, RAB14, RAB18, RAB1B, RAB21, RAB2A, RAB30, RAB37, RAB3B, RAB40B, RAB40C, RAB9B, RAD17, RAD21, RADIL, RAI1, RALBP1, RANBP3, RAP1B, RAP2B, RAP2C, RASGEF1A, RBBP4, RBBP5, RBBP8, RBCK1, RBFOX3, RBM26, RBM42, RBPJ, RC3H1, RCCD1, RCHY1
Column: spectrum.00100-25-s0002.pdf-65-PTDSS1

Genes (51): TRAPPC6B, TRDMT1, TRIAP1, TRIO, TRIOBP, TRIP10, TRMT10C, TRMT13, TRMT1L, TRNT1, TRRAP, TSC1, TSC22D4, TSNAX, TSPAN14, TSPAN7, TSR1, TTC14, TTC17, TTC23L, TWF1, TXNDC16, TXNL4A, TYW5, U2AF1L4, UBA3, UBAC1, UBAP2L, UBB, UBD, UBE2B, UBE2D1, UBE2D2, UBE2D3, UBE2G1, UBE2K, UBE2QL1, UBE2V2, UBE2W, UBLCP1, UBR4, UCHL5, UEVLD, UFM1, UGT1A4, UMAD1, UNC5C, UNC5D, UNK, UNKL, UQCRFS1
Column: spectrum.00100-25-s0002.pdf-65-TRAPPC13

Genes (50): CNTD1, CNTLN, CNTN4, CNTNAP5, COA6, COL11A1, COL13A1, COL22A1, COL6A3, COL9A2, COMMD10, COMMD6, COMTD1, COPS2, CORIN, COX11, COX20, COX6C, COX7A2L, CRAMP1, CREB1, CREB3, CREBBP, CREBZF, CRIP2, CRIPT, CRYZ, CSK, CSRP2, CTBP1, CTBS, CTDSP2, CTF1, CTNNA2, CTTN, CUEDC2, CUL4B, CUL5, CXCL6, CXXC5, CYP24A1, CYP3A7, CYP46A1, CYP4V2, CYTH2, DAB2IP, DCDC2C, DCP2, DCPS, DCST1
Column: spectrum.00100-25-s0002.pdf-66-CNR1

Genes (50): LAT, LBHD1, LCORL, LGALS2, LIF, LIG3, LIME1, LIN7C, LIN9, LIPH, LMBRD1, LMBRD2, LMF1, LMOD1, LNPK, LPAR6, LRFN3, LRP1, LRP2BP, LRP5, LRRC40, LYG2, LYPLAL1, LYSMD2, LYSMD3, LYSMD4, LZTFL1, M6PR, MACF1, MAIP1, MAL2, MALSU1, MAN2B2, MAP2K2, MAP3K14, MAP4, MAP6D1, MAPK1IP1L, MAPKAPK5, MARCHF7, MARS2, MAST2, MATR3, MAVS, MBD3, MCM3AP, MCRIP2, MDFIC, MDH1, MDH2
Column: spectrum.00100-25-s0002.pdf-66-LANCL1

Genes (50): REC8, REEP6, REPS2, REXO5, RGMA, RGS22, RHBDD3, RHBDF2, RHBDL3, RHOC, RIMS2, RIPOR2, RMDN2, RNASE4, RNF11, RNF13, RNF138, RNF139, RNF146, RNF150, RNF166, RNF175, RNF208, RNF213, RNF214, RNF40, RNF7, RNFT1, RNPEPL1, RO60, ROBO4, RP1, RPA3, RPL10A, RPL22, RPS12, RPS14, RPS27A, RPS3, RPS5, RPS6KA4, RPSA, RPTOR, RPUSD1, RRAGD, RREB1, RRP15, RSBN1, RSBN1L, RSL24D1
Column: spectrum.00100-25-s0002.pdf-66-RCN3

Paper: PMC12211054 (part 4 of 5)
